Paper: PMC5106032 (part 1 of 2)
Source: Rummagene, which extracts columns of genes from supplementary tables. Genes are given as human symbols even where the study used another organism, and not in the table's order.

Column: pone.0166312.s013.docx-0-Sample_ID
Caption: program (version 2.0.8) with default parameters. Reads uniquely mapped were considered for further analysis (**S1 Table**)  Read alignment summary of the RNA-sequencing data of SLE patient samples and control samples.(DOCX)  Click here for additional data file
Genes (9): C2, C3, C4A, RPS15, RPS16, RPS18, RPS19, RPS21, RPS25

Column: pone.0166312.s018.xlsx-Sheet1-Control_Vs_Anti-dsDNA_SLE_subgroup
Caption: with Cufflink and DESeq analyses in anti-dsDNA+, anti-ENA+ and anti-dsDNA+ENA+ patients, respectively (Fig 10A–10C) (**S6 Table**)  Spread sheet representing differentially expressed genes commonly identified by Cufflink and DESeq analysis program in each SLE patient subsets.(XLSX)  Click here for additional data file
Genes (167): ABCA13, ADAMTS1, AFF2, ALOX15B, ANKRD22, AQP10, AREG, ASPM, ATP2C2, AZU1, B3GNT7, BEX1, BIRC5, BPI, BUB1, BUB1B, C1QB, C1QC, CAMP, CAV1, CDC25A, CDC45, CDC6, CDCA2, CDCA3, CDCA5, CDK1, CDT1, CEACAM6, CEACAM8, CENPA, CEP55, CHAC1, CHIT1, CIT, CKAP2L, CLDN5, CLEC10A, CLSPN, COL17A1, COXFA4L3, CRISP3, CTSG, CYSLTR2, DAAM2, DEFA3, DEFA4, DEPDC1B, DLGAP5, DTL, DUSP4, DYNLT5, E2F8, ELANE, ERG, ESPL1, EXO1, F3, FBXO39, FCER1A, FEZ1, FN1, FOLR3, FOSL1, GATA2, GINS2, GJB6, GPR162, GPR84, GTSE1, HJURP, HMMR, HP, HTRA3, IFI27, IL5RA, INHBA, KCNK5, KCNMA1, KIF15, KIF18B, KIF20A, KIF2C, KIFC1, KIR2DL4, KLHDC7B, KNL1, LCN2, LGALS3BP, LTF, LY6E, MCM10, MELK, MKI67, MMP8, MMP9, MND1, MPO, MS4A3, MT1E, MT2A, MYBL2, MYOM2, NCAPG, NCAPH, NKX3-1, NOG, OLAH, OLFM1, OLFM4, OLIG2, OLR1, ORC1, OTOF, PCLAF, PGLYRP1, PKMYT1, PLAU, POLQ, PRRT4, PRTN3, PTGDR2, PTX3, PYCR1, RAD51, RAP1GAP, RGS1, RNASE1, RNASE3, RRM2, SDC1, SDC4, SERINC2, SERPINB10, SIGLEC1, SKA1, SKA3, SLC1A3, SLC1A4, SLC27A2, SLC28A3, SLC2A5, SLC7A5, SLCO4A1, SPATC1, SPATS2L, SPC24, SPC25, STBD1, STIL, SUCNR1, TACSTD2, TAMALIN, TARM1, TCN1, TK1, TMEM52B, TNFSF9, TOP2A, TPPP3, TPX2, TROAP, TTK, TYMS, UCHL1, USP18, ZWINT

Column: pone.0166312.s018.xlsx-Sheet1-Unnamed_1
Genes (167): ABCA13, ADAMTS1, AFF2, ALOX15B, ANKRD22, AQP10, AREG, ASPM, ATP2C2, AZU1, B3GNT7, BEX1, BIRC5, BPI, BUB1, BUB1B, C1QB, C1QC, CAMP, CAV1, CDC25A, CDC45, CDC6, CDCA2, CDCA3, CDCA5, CDK1, CDT1, CEACAM6, CEACAM8, CENPA, CEP55, CHAC1, CHIT1, CIT, CKAP2L, CLDN5, CLEC10A, CLSPN, COL17A1, COXFA4L3, CRISP3, CTSG, CYSLTR2, DAAM2, DEFA3, DEFA4, DEPDC1B, DLGAP5, DTL, DUSP4, DYNLT5, E2F8, ELANE, ERG, ESPL1, EXO1, F3, FAM47E-STBD1, FBXO39, FCER1A, FEZ1, FN1, FOLR3, FOSL1, GATA2, GINS2, GJB6, GPR162, GPR84, GTSE1, HJURP, HMMR, HP, HTRA3, IFI27, IL5RA, INHBA, KCNK5, KCNMA1, KIF15, KIF18B, KIF20A, KIF2C, KIFC1, KIR2DL4, KLHDC7B, KNL1, LCN2, LGALS3BP, LTF, LY6E, MCM10, MELK, MKI67, MMP8, MMP9, MND1, MPO, MS4A3, MT1E, MT2A, MYBL2, MYOM2, NCAPG, NCAPH, NKX3-1, NOG, OLAH, OLFM1, OLFM4, OLIG2, OLR1, ORC1, OTOF, PCLAF, PGLYRP1, PKMYT1, PLAU, POLQ, PRRT4, PRTN3, PTGDR2, PTX3, PYCR1, RAD51, RAP1GAP, RGS1, RNASE1, RNASE3, RRM2, SDC1, SDC4, SERINC2, SERPINB10, SIGLEC1, SKA1, SKA3, SLC1A3, SLC1A4, SLC27A2, SLC28A3, SLC2A5, SLC7A5, SLCO4A1, SPATC1, SPATS2L, SPC24, SPC25, STIL, SUCNR1, TACSTD2, TAMALIN, TARM1, TCN1, TK1, TMEM52B, TNFSF9, TOP2A, TPPP3, TPX2, TROAP, TTK, TYMS, UCHL1, USP18, ZWINT

Column: pone.0166312.s018.xlsx-Sheet1-Control_Vs_Anti-ENA_SLE_subgroup
Genes (37): AQP10, CAV1, CDC45, CDK1, CEP55, CNR1, COXFA4L3, EDAR, FAM177B, FBXO39, GJB6, HBG1, HBG2, IFI27, ITGA7, KIF20A, KLHDC7B, LARGE1, LGALS3BP, LOXL1, MCEMP1, MMP9, MT1E, MT2A, OLFM4, OPLAH, OR2B6, OTOF, PRTN3, RNASE1, SLC26A8, SMTNL1, SPATC1, SPATS2L, USP18, UTS2, ZDHHC19

Column: pone.0166312.s018.xlsx-Sheet1-Unnamed_9
Genes (39): AQP10, CAV1, CCL4L1, CDC45, CDK1, CEP55, CNR1, COXFA4L3, EDAR, FAM177B, FBXO39, GJB6, HBG1, HBG2, IFI27, ITGA7, KIF20A, KLHDC7B, LARGE1, LGALS3BP, LILRA3, LOXL1, MCEMP1, MMP9, MT1E, MT2A, OLFM4, OPLAH, OR2B6, OTOF, PRTN3, RNASE1, SLC26A8, SMTNL1, SPATC1, SPATS2L, USP18, UTS2, ZDHHC19

Column: pone.0166312.s018.xlsx-Sheet1-Control_Vs_Anti-dsDNA_ENA_SLE_subgroup; pone.0166312.s018.xlsx-Sheet1-Unnamed_17
Genes (32): ARG1, AZU1, BEX1, CEACAM6, DBNDD1, DEFA3, DEFA4, EDAR, ELANE, FCER1A, FOLR3, HP, IFI27, IFNG, KLHDC7B, KRT72, KRT73, LCN2, LRRN3, LTF, MMP8, MT1E, NEBL, NOG, OLFM4, OTOF, PRTN3, RNASE1, SERPINB10, SLC12A1, TARM1, ZDHHC19

Column: pone.0166312.s014.xlsx-Sheet1-Unnamed_1
Caption: transcripts, pseudogenes etc. (243 transcripts, 5%) and Ig transcripts (123 transcripts, 2%) (Fig 2, **S2 Table**)  Spread sheet representing differentially expressed transcripts in each SLE subsets belonging to various classes of RNA including coding RNA, non-coding RNA species, other transcripts (processed transcripts, pseudogene transcripts, antisense transcript etc.) and Ig gene transcripts.(XLSX)  Click here for additional data file
Genes (994): ABCA13, ACSF3, ACSL1, ACSL5, ACTB, ACTN1, ACTN4, ADAM15, ADAMTS2, ADGRE1, ADGRG1, ADGRG3, AGK, AGTRAP, AHSP, AIF1, AKT1, AKT2, ALDH3A2, ALOX15, ALOX15B, ALPL, AMD1, AMFR, ANAPC11, ANKHD1, ANKRD22, ANKRD28, ANKRD44, ANKZF1, ANLN, ANXA3, AP2B1, AP3D1, APAF1, APBB1, APBB3, APEX1, APLP2, APOBEC3B, APOL1, APOL3, APP, APRT, AREG, ARG1, ARHGAP25, ARHGAP26, ARHGAP9, ARL4A, ARL8B, ARMC8, ASB1, ASTL, ATAD2, ATG16L2, ATG2A, ATP11B, ATP2B4, ATP2C1, ATP2C2, ATP5F1D, ATP5MC1, ATP8B4, AURKAIP1, AURKB, AUTS2, AZU1, B3GNT7, B3GNT8, BAG6, BAZ2B, BCR, BEX1, BICDL1, BIRC5, BLOC1S1, BNIP2, BPI, BRD1, BTN3A2, BUB1, BUB1B, BZW2, C11orf58, C12orf76, C19orf25, C1GALT1, C1QB, C1QC, C3, C3AR1, C6orf120, CA1, CAAP1, CACNG6, CALM1, CAMP, CAP1, CAPRIN1, CARD8, CAT, CCDC14, CCDC159, CCDC82, CCL20, CCM2, CCNB2, CCND3, CCNE1, CCNT2, CCR3, CCRL2, CCSER2, CD14, CD163, CD164, CD177, CD27, CD36, CD38, CD44, CD46, CD7, CD8A, CDC20, CDC45, CDC50A, CDC6, CDCA5, CDCA7L, CDCA8, CDK1, CDK5RAP1, CDK5RAP3, CDKN3, CDT1, CDYL, CEACAM1, CEACAM3, CEACAM6, CEACAM8, CEMIP2, CENPK, CENPL, CENPM, CENPN, CENPU, CEP120, CEP55, CEP57, CHCHD5, CHFR, CHIC2, CHIT1, CHRAC1, CHTOP, CIAO2A, CIAO2B, CIAPIN1, CIMAP1B, CIRBP, CKLF-CMTM1, CLCN7, CLDN5, CLEC10A, CLEC11A, CLEC2D, CLEC4D, CLEC4F, CLEC5A, CLEC9A, CLK1, CLPTM1L, CLSPN, CLU, CMPK2, CMTM5, CNIH1, CNIH3, CNOT6L, CNTNAP3, COG4, COL17A1, COL6A2, COMMD1, COMMD3-BMI1, COMT, CORO1C, CORO7, COTL1, COX4I1, COXFA4L3, CPEB4, CPNE1, CPNE3, CPT1A, CPVL, CRACR2B, CREB1, CREBZF, CRELD1, CREM, CRISP3, CRYZ, CSGALNACT1, CSNK1D, CTBP1, CTPS1, CTSG, CTSW, CXCL2, CXCL3, CYBB, CYBC1, CYRIB, CYSLTR2, CYTH1, DAAM2, DAZAP1, DCAF15, DCXR, DDB1, DDHD2, DDX11, DDX59, DDX60L, DEDD, DEFA3, DEFA4, DEK, DERA, DGAT1, DGAT2, DGKA, DGLUCY, DGUOK, DIABLO, DIAPH1, DIP2A, DLGAP5, DMAC2, DMTF1, DNAAF1, DNAH1, DNAJC10, DOC2B, DRAM2, DRAP1, DROSHA, DTL, DUS1L, DUSP4, DUSP6, E2F8, EBI3, ECH1, EGFL7, EGR2, EGR3, EHD1, EIF2A, EIF2AK2, EIF3K, EIF4A1, EIF4E2, EIF4G1, EIF5B, ELANE, ELAPOR1, ELL2, ELP5, EMB, EML3, ENC1, ENOSF1, ENSA, ERBIN, EREG, ERG, ERGIC3, ETF1, EXOC5, EZH1, F3, FAAP20, FAM117A, FAM117B, FAM174A, FAM219A, FANCL, FAR2, FASN, FASTK, FAU, FBXO39, FCAR, FCER1A, FCHO1, FDFT1, FES, FKBP11, FKBP5, FMR1, FNDC3B, FOLR3, FOS, FOSL1, FOXJ3, FOXM1, FRMD3, FRS2, FSTL3, FTSJ1, G3BP1, GADD45A, GADD45G, GALM, GARS1, GAS7, GATA2, GBP2, GFM1, GFOD1, GGA3, GINS2, GLB1, GLS, GLUL, GMPPB, GNAS, GNLY, GNS, GOLGA2, GPR108, GPR162, GPR34, GPR84, GPRIN3, GPS1, GPS2, GRB10, GRB2, GRN, GSE1, GSN, GTF3C1, GTPBP2, GTPBP4, GTSE1, GZMB, H2AC6, H2BC11, H2BC12, H2BC5, H3C4, H4C8, HAVCR2, HBE1, HBG2, HDGF, HDLBP, HERC6, HERPUD1, HES1, HES4, HEXB, HIF1A, HIPK3, HJURP, HK1, HLA-A, HLA-C, HLA-DMB, HLA-DQA2, HLA-DQB1, HLA-DQB2, HLA-G, HMBS, HMCES, HMGB2, HMGN2, HMGN4, HNRNPA1L2, HNRNPD, HNRNPH1, HNRNPH3, HNRNPL, HNRNPM, HP, HRH4, IAH1, ICE2, ID3, IDS, IFI27, IFI27L2, IFI44, IFI6, IFITM10, IGFBP2, IGFBP7, IGLL5, IKZF1, IL10, IL1A, IL1R2, IL21R, IL5RA, IL6, IL6ST, ILK, IMMP1L, INHBA, INO80B, INO80C, INTS8, IPO4, IRAK3, IREB2, IRF4, IRF7, ISG15, IST1, ITGB3BP, ITK, ITM2C, ITPRID2, ITPRIP, JAK1, JAZF1, JDP2, JMJD6, JPT1, JTB, KANSL1, KATNBL1, KCNK5, KDM5A, KDM5C, KDM7A, KIAA1958, KIF11, KIF2C, KIFC1, KLF1, KLF5, KLF6, KLHDC7B, KLHL2, KLRC3, KRI1, KTN1, KXD1, LAIR1, LAIR2, LAMTOR1, LAP3, LBH, LCK, LCN2, LDHA, LEPROTL1, LGALS2, LGALS3BP, LGALSL, LILRB2, LIMK2, LIPA, LMAN1, LMBR1L, LMNB2, LNPEP, LPCAT2, LRCH3, LTBP3, LTF, LUC7L2, LY6E, LYN, LYPD2, M6PR, MAN2C1, MAP2K2, MAP2K3, MAP3K14, MAP3K2, MAP4K1, MAP7D1, MARCHF2, MARCHF8, MAU2, MBNL1, MBP, MCEMP1, MCM4, MCM7, MCTP1, MED25, MED28, MEFV, METTL23, MFSD6, MGAM, MGAT4A, MGLL, MGST1, MIER1, MIF4GD, MITD1, MKI67, MKNK2, MLST8, MMP8, MMP9, MPDU1, MPHOSPH6, MPO, MRFAP1, MRPL34, MRPL4, MRPL51, MRPS16, MRPS30, MS4A14, MS4A3, MS4A6A, MT1E, MT2A, MTERF4, MTF1, MTFP1, MTG2, MTIF3, MTMR3, MTSS1, MUTYH, MVB12A, MX1, MXD1, MXI1, MYBBP1A, MYBL2, MYCBP, MYL12A, MYL6, MYO18A, MYOM2, MYZAP, MZB1, NAA10, NAA20, NAA50, NAAA, NABP1, NADSYN1, NAGK, NAMPT, NAP1L4, NAPA, NARF, NARS1, NBDY, NCAPG, NCAPH, NCF1, NCOA3, NDE1, NDRG1, NDUFV1, NECAP1, NFATC1, NFKBIZ, NGLY1, NIT1, NKX3-1, NLRC4, NLRP3, NOCT, NOG, NOL8, NONO, NOP53, NPM1, NQO2, NR4A1, NR4A2, NSA2, NSUN2, NUB1, NUCLEOLIN, NUDT21, NUDT4, NUSAP1, OAS1, OGFOD3, OLAH, OLFM4, OLR1, OPN3, ORC1, ORC4, ORM1, ORM2, OTOF, P2RY10, P3H1, PABIR2, PABPC4, PACS2, PADI2, PAG1, PCLAF, PCYOX1L, PDCD10, PDE4D, PDIA3, PDLIM2, PDXK, PEAR1, PEPD, PER1, PEX5, PFDN1, PFN1, PGLYRP1, PHF2, PI4K2B, PID1, PIGQ, PIK3R5, PITPNM2, PKD2, PKMYT1, PLAU, PLAUR, PLB1, PLCXD1, PML, PNPLA1, POC5, POGZ, POLR2C, POLR2F, PPA2, PPIA, PPIL3, PPM1K, PPP1CB, PPP1R2, PPP2R5D, PPP3R1, PPP6R3, PRC1, PRIMPOL, PRKAR1A, PRKCSH, PRKD2, PRKRIP1, PRKX, PRPF40A, PRR5, PRRT4, PRSS33, PRTN3, PSME3IP1, PTBP2, PTGDR2, PTOV1, PTP4A2, PTPN4, PTPRA, PTTG2, PTX3, PUF60, PUM2, PWP1, PXN, QARS1, QKI, R3HCC1L, RAB11A, RAB1A, RAB29, RAB30, RAB34, RAB37, RAB7A, RAB8B, RAD51B, RALGDS, RANBP1, RANBP3, RAP1B, RAP1GDS1, RAP2A, RASA3, RASGEF1A, RASSF3, RBM17, RBM23, RBM33, RBM39, RBM47, RBM5, RCC1, RCN3, REPS2, RETN, RGL2, RGS1, RGS2, RIC8A, RIF1, RIPK2, RMDN1, RMI2, RNASE1, RNASE3, RNASEH2C, RNASEL, RNASET2, RNF169, RNF38, RNF4, ROMO1, RPL15, RPL22, RPL27A, RPL36A, RPL36A-HNRNPH2, RPLP0, RPLP2, RPS11, RPS14, RPS17, RPS2, RPS21, RPS9, RPTOR, RRM2, RSAD2, RSRP1, RTN1, RUBCNL, RUNX1, RUNX3, SAFB, SAMD3, SAP30BP, SAR1A, SBF2, SC5D, SCAF11, SCD, SCYL1, SDC1, SDC2, SDC4, SEC31A, SEL1L, SENP3, SENP7, SEPTIN4, SERINC2, SERPINB10, SERPINB2, SERPING1, SET, SF3A2, SF3B1, SFXN1, SGK1, SH2D2A, SH3BP2, SHC1, SHTN1, SIAH2, SIGLEC1, SIGLEC10, SIGLEC14, SIGLEC8, SIK1, SINHCAF, SIRAL2, SIRPB1, SIRPD, SLAMF7, SLC11A1, SLC1A4, SLC22A1, SLC25A3, SLC25A45, SLC27A2, SLC29A1, SLC2A1, SLC2A5, SLC35B1, SLC39A9, SLC3A2, SLC44A2, SLC49A3, SLC4A2, SLC75A1, SLC7A5, SLC7A6, SLC7A7, SLMAP, SMARCD1, SMARCD3, SMARCE1, SMIM14, SMIM7, SMPD3, SMTNL1, SNRPF, SNX1, SNX17, SNX19, SNX4, SNX8, SP110, SPATA13, SPATC1, SPATS2L, SPC25, SPCS3, SPN, SPOCK2, SPTLC2, SPTY2D1, SREK1IP1, SRGAP2C, SRP68, SRP72, SRPK1, SRPK2, SRRM1, SRRM2, SRSF5, SSBP2, ST3GAL4, ST6GALNAC4, STAG3, STARD3, STAT6, STBD1, STK16, STX16, STYXL1, SUCNR1, SUDS3, SUMO1, SUMO2, SUPT5H, SYNE2, SYNGR1, SYNJ2BP-COX16, SYTL2, TACSTD2, TAMALIN, TANGO2, TANK, TAPBP, TARM1, TAX1BP1, TBCA, TCF3, TCF7, TCN1, TCN2, TCTN1, TECPR2, TEN1, TFRC, TGFBI, TGFBR1, TGIF1, THBS1, THUMPD1, THYN1, TIMM10, TIMM10B, TIMM50, TIMP1, TK1, TKT, TLE3, TLK1, TLK2, TMA16, TMBIM6, TMC6, TMED10, TMED2, TMED4, TMED7, TMEM106C, TMEM120A, TMEM135, TMEM176B, TMEM40, TMPO, TMUB1, TNFAIP2, TNFAIP3, TNFRSF14, TNFRSF1A, TNFSF13B, TNFSF9, TNNT1, TOMM40, TOP2A, TOP2B, TPM2, TPM3, TPM4, TPPP3, TPX2, TRAPPC10, TRIM22, TRIM27, TRIM69, TRIP12, TRPM2, TSEN54, TSG101, TSPAN4, TSPO2, TTC13, TTLL4, TUBA4A, TUT7, TXNDC15, TXNDC5, TYMS, UBAC1, UBAP2L, UBE2C, UBE2D3, UBE2I, UBE2L3, UBE2L6, UBE2Q2, UBLCP1, UBR5, UBTF, UPF3A, USP10, USP18, USP3, UTP23, VASH1, VDAC2, VDR, VMA21, VPS4B, VSIG4, WAPL, WARS1, WASHC4, WDR1, WIPF2, WIPI2, WWP1, XAF1, XRCC5, XRN1, XRN2, YAF2, YPEL4, ZAP70, ZBP1, ZBTB16, ZCCHC2, ZDHHC19, ZEB1, ZFAND1, ZFAND2A, ZFP36L1, ZMYM1, ZNF133, ZNF185, ZNF211, ZNF24, ZNF331, ZNF611, ZNF652, ZNF672, ZNF684, ZNF692, ZNF83, ZSWIM7, ZWINT

Column: pone.0166312.s014.xlsx-Sheet1-Unnamed_2
Genes (999): ABCA13, ACSF3, ACSL1, ACSL5, ACTB, ACTN1, ACTN4, ADAM15, ADAMTS2, ADGRE1, ADGRG1, ADGRG3, AGK, AGTRAP, AHSP, AIF1, AKT1, AKT2, ALDH3A2, ALOX15, ALOX15B, ALPL, AMD1, AMFR, ANAPC11, ANKHD1, ANKRD22, ANKRD28, ANKRD44, ANKZF1, ANLN, ANXA3, AP2B1, AP3D1, APAF1, APBB1, APBB3, APEX1, APLP2, APOBEC3B, APOL1, APOL3, APP, APRT, AREG, ARG1, ARHGAP25, ARHGAP26, ARHGAP9, ARL4A, ARL8B, ARMC8, ASB1, ASTL, ATAD2, ATG16L2, ATG2A, ATP11B, ATP2B4, ATP2C1, ATP2C2, ATP5F1D, ATP5MC1, ATP8B4, AURKAIP1, AURKB, AUTS2, AZU1, B3GNT7, B3GNT8, BAG6, BAZ2B, BCR, BEX1, BICDL1, BIRC5, BLOC1S1, BNIP2, BPI, BRD1, BTN3A2, BUB1, BUB1B, BZW2, C11orf58, C12orf76, C19orf25, C1GALT1, C1QB, C1QC, C3, C3AR1, C6orf120, CA1, CAAP1, CACNG6, CALM1, CAMP, CAP1, CAPRIN1, CARD8, CAT, CCDC14, CCDC159, CCDC82, CCL20, CCL3L3, CCL4L1, CCL4L2, CCM2, CCNB2, CCND3, CCNE1, CCNT2, CCR3, CCRL2, CCSER2, CD14, CD163, CD164, CD177, CD27, CD36, CD38, CD44, CD46, CD7, CD8A, CDC20, CDC45, CDC50A, CDC6, CDCA5, CDCA7L, CDCA8, CDK1, CDK5RAP1, CDK5RAP3, CDKN3, CDT1, CDYL, CEACAM1, CEACAM3, CEACAM6, CEACAM8, CEMIP2, CENPK, CENPL, CENPM, CENPN, CENPU, CEP120, CEP55, CEP57, CHCHD5, CHFR, CHIC2, CHIT1, CHRAC1, CHTOP, CIAO2A, CIAO2B, CIAPIN1, CIMAP1B, CIRBP, CKLF-CMTM1, CLCN7, CLDN5, CLEC10A, CLEC11A, CLEC2D, CLEC4D, CLEC4F, CLEC5A, CLEC9A, CLK1, CLPTM1L, CLSPN, CLU, CMPK2, CMTM5, CNIH1, CNIH3, CNOT6L, CNTNAP3, COG4, COL17A1, COL6A2, COMMD1, COMMD3-BMI1, COMT, CORO1C, CORO7, COTL1, COX4I1, COXFA4L3, CPEB4, CPNE1, CPNE3, CPT1A, CPVL, CRACR2B, CREB1, CREBZF, CRELD1, CREM, CRISP3, CRYZ, CSGALNACT1, CSNK1D, CTBP1, CTPS1, CTSG, CTSW, CXCL2, CXCL3, CYBB, CYBC1, CYRIB, CYSLTR2, CYTH1, DAAM2, DAZAP1, DCAF15, DCP1A, DCXR, DDB1, DDHD2, DDX11, DDX59, DDX60L, DEDD, DEFA3, DEFA4, DEK, DERA, DGAT1, DGAT2, DGKA, DGLUCY, DGUOK, DIABLO, DIAPH1, DIP2A, DLGAP5, DMAC2, DMTF1, DNAAF1, DNAH1, DNAJC10, DOC2B, DRAM2, DRAP1, DROSHA, DTL, DUS1L, DUSP4, DUSP6, E2F8, EBI3, ECH1, EGFL7, EGR2, EGR3, EHD1, EIF2A, EIF2AK2, EIF3K, EIF4A1, EIF4E2, EIF4G1, EIF5B, ELANE, ELAPOR1, ELL2, ELP5, EMB, EML3, ENC1, ENOSF1, ENSA, ERBIN, EREG, ERG, ERGIC3, ETF1, EXOC5, EZH1, F3, FAAP20, FAM117A, FAM117B, FAM174A, FAM219A, FAM47E-STBD1, FANCL, FAR2, FASN, FASTK, FAU, FBXO39, FCAR, FCER1A, FCHO1, FDFT1, FES, FKBP11, FKBP5, FMC1-LUC7L2, FMR1, FNDC3B, FOLR3, FOS, FOSL1, FOXJ3, FOXM1, FRMD3, FRS2, FSTL3, FTSJ1, G3BP1, GADD45A, GADD45G, GALM, GAS7, GATA2, GBP2, GFM1, GFOD1, GGA3, GINS2, GLB1, GLS, GLUL, GMPPB, GNAS, GNLY, GNS, GOLGA2, GPR108, GPR162, GPR34, GPR84, GPRIN3, GPS1, GPS2, GRB10, GRB2, GRN, GSE1, GSN, GTF3C1, GTPBP2, GTPBP4, GTSE1, GZMB, H2AC6, H2BC11, H2BC12, H2BC17, H2BC5, H3C4, H4C8, HAVCR2, HBE1, HBG2, HDGF, HDLBP, HERC6, HERPUD1, HES1, HES4, HEXB, HIF1A, HIPK3, HJURP, HK1, HLA-A, HLA-C, HLA-DMB, HLA-DQA2, HLA-DQB1, HLA-DQB2, HLA-G, HMBS, HMCES, HMGB2, HMGN2, HMGN4, HNRNPA1L2, HNRNPD, HNRNPH1, HNRNPH3, HNRNPL, HNRNPM, HP, HRH4, IAH1, ICE2, ID3, IDS, IFI27, IFI27L2, IFI44, IFI6, IFITM10, IGFBP2, IGFBP7, IGLL5, IKZF1, IL10, IL1A, IL1R2, IL21R, IL5RA, IL6, IL6ST, ILK, IMMP1L, INHBA, INO80B, INO80C, INTS8, IPO4, IRAK3, IREB2, IRF4, IRF7, ISG15, IST1, ITGB3BP, ITIH1, ITK, ITM2C, ITPRID2, ITPRIP, JAK1, JAZF1, JDP2, JMJD6, JPT1, JTB, KANSL1, KATNBL1, KCNK5, KDM5A, KDM5C, KDM7A, KIAA1958, KIF11, KIF2C, KIFC1, KLF1, KLF5, KLF6, KLHDC7B, KLHL2, KLRC3, KRI1, KTN1, KXD1, LAIR1, LAIR2, LAMTOR1, LAP3, LBH, LCK, LCN2, LDHA, LEPROTL1, LGALS2, LGALS3BP, LGALSL, LILRA3, LILRB2, LIMK2, LIPA, LMAN1, LMBR1L, LMNB2, LNPEP, LPCAT2, LRCH3, LRP3, LTBP3, LTF, LY6E, LYN, LYPD2, M6PR, MAN2C1, MAP2K2, MAP2K3, MAP3K14, MAP3K2, MAP4K1, MAP7D1, MAU2, MBNL1, MBP, MCEMP1, MCM4, MCM7, MCTP1, MED25, MED28, MEFV, METTL23, MFSD6, MGAM, MGAT4A, MGLL, MGST1, MIER1, MIF4GD, MITD1, MKI67, MKNK2, MLST8, MMP8, MMP9, MPDU1, MPHOSPH6, MPO, MRFAP1, MRPL34, MRPL4, MRPL51, MRPS16, MRPS30, MS4A14, MS4A3, MS4A6A, MT1E, MT2A, MTERF4, MTF1, MTFP1, MTG2, MTIF3, MTMR3, MTSS1, MUTYH, MVB12A, MX1, MXD1, MXI1, MYBBP1A, MYBL2, MYCBP, MYL12A, MYL6, MYO18A, MYOM2, MYZAP, MZB1, NAA10, NAA20, NAA50, NAAA, NABP1, NADSYN1, NAGK, NAMPT, NAP1L4, NAPA, NARF, NARS1, NCAPG, NCAPH, NCF1, NCOA3, NDE1, NDRG1, NDUFV1, NECAP1, NFATC1, NFKBIZ, NGLY1, NIT1, NKX3-1, NLRC4, NLRP3, NOCT, NOG, NOL8, NONO, NOP53, NPM1, NQO2, NR4A1, NR4A2, NSA2, NSUN2, NUB1, NUCLEOLIN, NUDT21, NUDT4, NUSAP1, OAS1, OGFOD3, OLAH, OLFM4, OLR1, OPN3, ORC1, ORC4, ORM1, ORM2, OTOF, P2RY10, P3H1, PABIR2, PABPC4, PACS2, PADI2, PAG1, PCLAF, PCYOX1L, PDCD10, PDE4D, PDIA3, PDLIM2, PDXK, PEAR1, PEPD, PER1, PEX5, PFDN1, PFN1, PGLYRP1, PHF2, PI4K2B, PID1, PIGQ, PIK3R5, PITPNM2, PKD2, PKMYT1, PLAU, PLAUR, PLB1, PLCXD1, PML, PNPLA1, POC5, POGZ, POLR2C, POLR2F, PPA2, PPIA, PPIL3, PPM1K, PPP1CB, PPP1R2, PPP2R5D, PPP3R1, PPP6R3, PRC1, PRIMPOL, PRKAR1A, PRKCSH, PRKD2, PRKRIP1, PRKX, PRPF40A, PRR5, PRRT4, PRSS33, PRTN3, PSME3IP1, PTBP2, PTGDR2, PTOV1, PTP4A2, PTPN4, PTPRA, PTTG2, PTX3, PUF60, PUM2, PWP1, PXN, QKI, R3HCC1L, RAB11A, RAB1A, RAB29, RAB30, RAB34, RAB37, RAB7A, RAB8B, RAD51B, RALGDS, RANBP1, RANBP3, RAP1B, RAP1GDS1, RAP2A, RASA3, RASGEF1A, RASSF3, RBM17, RBM23, RBM33, RBM39, RBM47, RBM5, RCC1, RCN3, REPS2, RETN, RGL2, RGS1, RGS2, RIC8A, RIF1, RIPK2, RMDN1, RMI2, RNASE1, RNASE3, RNASEH2C, RNASEL, RNASET2, RNF169, RNF38, RNF4, ROMO1, RPL15, RPL22, RPL27A, RPL36A, RPL36A-HNRNPH2, RPLP0, RPLP2, RPS11, RPS14, RPS17, RPS2, RPS21, RPS9, RPSA2, RPTOR, RRM2, RSAD2, RSRP1, RTN1, RUBCNL, RUNX1, RUNX3, SAFB, SAMD3, SAP30BP, SAR1A, SBF2, SC5D, SCAF11, SCD, SCYL1, SDC1, SDC2, SDC4, SEC31A, SEL1L, SENP3, SENP7, SERINC2, SERPINB10, SERPINB2, SERPING1, SET, SF3A2, SF3B1, SFXN1, SGK1, SH2D2A, SH3BP2, SHC1, SHTN1, SIAH2, SIGLEC1, SIGLEC10, SIGLEC14, SIGLEC8, SIK1, SINHCAF, SIRAL2, SIRPB1, SIRPD, SLAMF7, SLC11A1, SLC1A4, SLC22A1, SLC25A3, SLC25A45, SLC27A2, SLC29A1, SLC2A1, SLC2A5, SLC35B1, SLC39A9, SLC3A2, SLC44A2, SLC49A3, SLC4A2, SLC75A1, SLC7A5, SLC7A6, SLC7A7, SLMAP, SMARCD1, SMARCD3, SMARCE1, SMIM14, SMIM7, SMPD3, SMTNL1, SNRPF, SNX1, SNX17, SNX19, SNX4, SNX8, SP110, SPATA13, SPATC1, SPATS2L, SPC25, SPCS3, SPN, SPOCK2, SPTLC2, SPTY2D1, SREK1IP1, SRGAP2, SRGAP2C, SRP68, SRP72, SRPK1, SRPK2, SRRM1, SRRM2, SRSF5, SSBP2, ST3GAL4, ST6GALNAC4, STAG3, STARD3, STAT6, STK16, STX16, STYXL1, SUCNR1, SUDS3, SUMO1, SUMO2, SUPT5H, SYNE2, SYNGR1, SYNJ2BP-COX16, SYTL2, TACSTD2, TAMALIN, TANGO2, TANK, TAPBP, TARM1, TAX1BP1, TBCA, TCF3, TCF7, TCN1, TCN2, TCTN1, TECPR2, TEN1, TFRC, TGFBI, TGFBR1, TGIF1, THBS1, THUMPD1, THYN1, TIMM10, TIMM10B, TIMM50, TIMP1, TK1, TKT, TLE3, TLK1, TLK2, TMA16, TMBIM6, TMC6, TMED10, TMED2, TMED4, TMED7, TMEM106C, TMEM120A, TMEM135, TMEM176B, TMEM40, TMPO, TMUB1, TNFAIP2, TNFAIP3, TNFRSF14, TNFRSF1A, TNFSF13B, TNFSF9, TNNT1, TOMM40, TOP2A, TOP2B, TPM2, TPM3, TPM4, TPPP3, TPX2, TRAPPC10, TRIM22, TRIM27, TRIM69, TRIP12, TRPM2, TSEN54, TSG101, TSPAN4, TSPO2, TTC13, TTLL4, TUBA4A, TUT7, TXNDC15, TXNDC5, TYMS, UBAC1, UBAP2L, UBE2C, UBE2D3, UBE2I, UBE2L3, UBE2L6, UBE2Q2, UBLCP1, UBR5, UBTF, UHRF1, UPF3A, USP10, USP18, USP3, UTP23, VASH1, VDAC2, VDR, VMA21, VPS4B, VSIG4, WAPL, WARS1, WASHC4, WDR1, WIPF2, WIPI2, WWP1, XAF1, XRCC5, XRN1, XRN2, YAF2, YPEL4, ZAP70, ZBP1, ZBTB16, ZCCHC2, ZDHHC19, ZEB1, ZFAND1, ZFAND2A, ZFP36L1, ZMYM1, ZNF133, ZNF185, ZNF211, ZNF24, ZNF331, ZNF611, ZNF652, ZNF672, ZNF684, ZNF692, ZNF83, ZSWIM7, ZWINT

Column: pone.0166312.s014.xlsx-Sheet1-Unnamed_9
Genes (813): AARSD1, ABCA1, ABCA7, ABHD2, ABTB1, ACLY, ACOT9, ACSL1, ACSL5, ACTG1, ACTN1, ACTN4, ADAM28, ADAP1, ADAR, ADGRE5, ADGRG1, ADH5, AFF3, AFTPH, AGK, AGO3, AGTRAP, AIM2, AK1, AK5, AKR1C1, AKT2, ALAS2, ALDH1A2, ALG1, ALG13, ALPL, AMD1, ANAPC11, ANKRD22, ANKRD44, ANP32A, ANXA3, AOC1, AP2A2, AP2M1, APLP2, APOL1, AQP10, ARG1, ARHGAP4, ARHGAP9, ARHGDIA, ARL6IP4, ARL8B, ARPC4, ARRB2, ARSG, ASB8, ASPH, ATF7-NPFF, ATG16L2, ATG9A, ATIC, ATP11B, ATP11C, ATP2C1, ATP5F1A, ATP5F1D, ATP5MC1, ATP6AP2, ATXN1, ATXN7, AZU1, BAIAP2, BATF, BATF2, BAX, BBC3, BCL2L13, BEX1, BMX, BTN3A2, BUB1, BZW2, C11orf58, C19orf25, C1QC, C1RL, CA1, CA4, CALM3, CAP1, CAPG, CAPRIN1, CAPZA1, CARD8, CASP4, CAST, CBS, CCDC14, CCDC9, CCDC90B, CCNA1, CCNJL, CD177, CD27, CD38, CD44, CD46, CD55, CD59, CD63, CD79B, CD8B, CD9, CDC20, CDC45, CDCA7L, CDK1, CDK14, CDK5RAP1, CDK5RAP2, CDK5RAP3, CEACAM1, CEACAM3, CEACAM6, CENPK, CEP63, CHFR, CIAO2A, CIMAP1B, CIRBP, CKAP4, CLEC2D, CLEC4A, CLEC4D, CLEC4F, CLK1, CLK2, CMC2, CMPK2, CMTM3, CMTM5, CNDP2, CNIH1, COA5, COL17A1, COMMD1, COMMD3-BMI1, COPG2, CORO1C, CORO7, COX4I1, COX6C, COXFA4L3, CPEB4, CPNE1, CPNE3, CPT1A, CRELD1, CREM, CRISP3, CRISPLD2, CRYZL1, CSGALNACT1, CSNK1D, CTBP1, CTDP1, CTSD, CTSG, CUX1, CYBA, CYBB, CYBC1, CYFIP2, CYP1B1, CYP4F3, DBNL, DCTPP1, DDAH2, DDX23, DDX60, DDX60L, DEDD, DEFA1, DEFA3, DEFA4, DENND3, DGAT1, DGAT2, DGLUCY, DGUOK, DHPS, DHX58, DLGAP5, DNAAF1, DNAJB6, DNAJC4, DOCK2, DPEP2, DRAM2, DRC8, DUSP18, DUSP6, DYNLL1, EGR3, EHD1, EIF2A, EIF4A1, EIF5, EIF6, ELANE, ELL2, ELP5, EMB, EME2, EML3, ENSA, ENY2, EPSTI1, ERAP1, ERO1A, ETFA, ETV7, FAM117A, FAM117B, FAR2, FBXO11, FBXO28, FBXO39, FBXW7, FCGRT, FDFT1, FES, FFAR3, FGD4, FHIP1B, FHIP2A, FHL1, FLNA, FNDC3B, FOLR3, FOXJ3, FOXK2, FRMD4B, FTH1, FYN, FZR1, GAB2, GALM, GALNT14, GBA1, GBP3, GBP5, GCA, GGT1, GJB6, GK, GLS, GMPPB, GNAQ, GNLY, GOLGA2, GPD2, GPR162, GPR84, GPRIN3, GPS2, GRAMD1B, GRB2, GRINA, GRN, GSDMD, GSN, GTF3C2, GTPBP1, GTPBP2, GUK1, GYG1, H2AC6, H2AC7, H2BC11, H2BC12, H2BC15, H2BC18, H2BC5, H3C4, H4C8, HAGH, HAL, HARS2, HBD, HBG1, HBG2, HDGF, HDLBP, HEBP2, HERC6, HERPUD1, HES4, HESX1, HIF1A, HIPK3, HK3, HLA-A, HLA-C, HMCES, HMG20B, HMGN1, HNRNPAB, HNRNPH3, HNRNPL, HP, HPS1, HPSE, HS1BP3, HS2ST1, HSH2D, HSPE1, IAH1, ID3, IDS, IFFO1, IFI27, IFI44, IFI44L, IFI6, IFITM2, IFNAR1, IGLL5, IL18R1, IL1R2, IL32, IL6ST, IMMP1L, IMP4, INO80B, INPPL1, INTS11, IRAK3, IRF1, IRF4, IRF5, IRF7, ISG15, IST1, ITCH, ITGAX, ITGB2, ITSN2, JAK1, JCHAIN, JPT1, KANSL1, KATNBL1, KCNE1, KCNK7, KCTD13, KDM1B, KDM5A, KLF6, KLF7, KLHDC7B, KLHDC8B, KLHL2, KLRC2, KLRF1, KPNB1, KREMEN1, KRI1, KTN1, L3MBTL3, LAMTOR1, LARS1, LBH, LCN2, LDHA, LEPROTL1, LGALS3BP, LGALS8, LGALS9, LILRA4, LILRA5, LILRA6, LILRB1, LILRB2, LIMK2, LIPA, LMAN1, LNPEP, LOXL1, LPCAT2, LRBA, LRPPRC, LTBP3, LTBP4, LTF, LUC7L3, LY6E, LY9, MAML1, MAP2K3, MAP2K6, MAP3K2, MAP7D1, MAPKAP1, MARCHF2, MARF1, MATK, MAU2, MBNL1, MBOAT2, MBP, MCEMP1, MCM4, MCM7, MCTP2, MDK, MDM4, METTL21A, MGAM, MGAT4A, MGST1, MIER1, MIF4GD, MINDY1, MKI67, MME, MMP8, MMP9, MON1B, MORF4L1, MOSPD2, MOV10, MPIG6B, MPO, MR1, MRPL16, MRPS28, MSRB1, MT1E, MT2A, MTDH, MTF1, MTIF3, MTSS1, MUTYH, MX1, MXD1, MXI1, MYBL2, MYCBP, MYL6B, MZB1, NAA10, NAA20, NAA60, NABP1, NADK, NAGK, NAMPT, NAP1L1, NAPA, NASP, NBDY, NBN, NCOA3, NDST1, NDUFB5, NDUFS3, NDUFV1, NECTIN2, NEDD4, NENF, NFE2L2, NFKBID, NGLY1, NHERF1, NIT1, NLRC5, NME8, NOG, NONO, NPL, NQO2, NR4A1, NRN1, NSUN3, NTAN1, NTNG2, NUDT1, NUDT21, OAS1, OAS2, OAS3, OASL, OLFM4, OPLAH, OR2B6, ORC4, OTOF, OTUB1, OTUD5, P2RX4, P4HB, PABPC1, PAG1, PARP14, PCDH9, PCLAF, PCM1, PCP2, PDCD10, PDCD6IP, PDLIM2, PEPD, PFDN1, PFKFB3, PHF11, PI4K2B, PICALM, PIGG, PIK3AP1, PLAAT4, PLAUR, PLB1, PLEKHG2, PLPBP, PLSCR1, PMAIP1, PML, PNPLA1, POGZ, POLR3GL, PPA2, PPIA, PPP1CB, PPP1R12C, PPP1R2, PRKAR1A, PRKCD, PRKCSH, PRKDC, PRMT5, PRR13, PRSS33, PRTN3, PSME3IP1, PTBP1, PTGS2, PTOV1, PTPRC, PTPRJ, PUF60, PXN, R3HCC1L, R3HDM4, RAB1A, RAB20, RAB29, RAB2A, RAB34, RAB43, RAB7A, RAB8B, RABGEF1, RABGGTB, RALGAPA1, RALGDS, RANBP3, RARA, RASA3, RASGEF1A, RBM33, RBM39, RBM4, RCN3, RCOR3, REXO1, RGL4, RGS3, RIN3, RIPK2, RMC1, RMDN1, RMI2, RNASE1, RNASEH2C, RNASEL, RNF10, RNF169, RNF213, ROMO1, ROPN1L, RPAIN, RPH3A, RPL13, RPL18, RPL22, RPL26L1, RPL27A, RPL4, RPLP0, RPLP2, RPS11, RPS14, RPS3A, RRM2, RSAD2, RSRC2, RSRP1, RTP4, RUBCN, RUBCNL, RUNX1, RUNX3, RUSF1, S100A12, S100A8, SAFB, SAMD3, SAMD9L, SAP30BP, SAR1A, SAR1B, SARNP, SAT1, SBF2, SCP2, SCYL1, SEMA4B, SEPTIN4, SEPTIN5, SEPTIN9, SERINC2, SERPINB10, SERPINF1, SERPING1, SESN3, SET, SFXN5, SH3BP2, SHMT2, SHTN1, SIGLEC1, SINHCAF, SIRPB1, SLAIN1, SLC12A1, SLC12A9, SLC16A3, SLC24A4, SLC25A45, SLC26A8, SLC2A14, SLC2A3, SLC35E1, SLC36A1, SLC37A3, SLC3A2, SLC49A3, SLC67A1, SLC67A2, SLC7A7, SMARCD3, SMCHD1, SMIM14, SMTNL1, SNRPD2, SNRPF, SNX19, SNX6, SPATA13, SPATC1, SPATS2L, SPCS3, SPN, SPOCK2, SPTLC2, SPTY2D1, SRGAP2C, SRP72, SRPK1, SRRM1, SRRM2, SRSF11, SRSF5, SSB, ST3GAL4, ST6GAL1, ST6GALNAC2, ST6GALNAC4, STK25, STX10, STX4, STYXL1, SUDS3, SULT1A3, SUMO2, SUPT5H, SVBP, SYNJ2BP-COX16, TANGO2, TAP2, TBCA, TBKBP1, TBL1X, TCL1A, TCN2, TCOF1, TDP2, TECPR2, TEN1, TFRC, TGFBI, TGFBR1, THYN1, TIMM10, TIMM10B, TIMM50, TIMP1, TK1, TLE3, TLE4, TLE5, TLK1, TMA16, TMBIM6, TMC6, TMCC1, TMCC2, TMED10, TMEM119, TMEM120A, TMEM123, TMEM126B, TMEM150B, TMEM167A, TMEM176A, TMEM176B, TMUB1, TNFAIP2, TNFRSF14, TNFRSF1A, TNFRSF25, TNFSF13B, TNNT3, TNRC6C, TOP2B, TOX4, TP53, TP53I3, TPGS2, TPM2, TRAF3IP3, TRAPPC10, TRAPPC5, TRAPPC6A, TRIM22, TRIM25, TRIM27, TRIM6, TRIM69, TSTD1, TTLL3, TUBA4A, TYMP, TYMS, U2AF1, U2AF1L4, UBE2D2, UBE2D3, UBE2F, UBE2L6, UBTF, UCHL5, ULK3, UNC13D, UPF3A, UPP1, USF1, USP18, USP47, UTS2, VAMP1, VNN2, WAC, WARS1, WASHC3, WASHC4, WDR1, WDR41, WIPF2, WSB1, XAF1, XKR3, XRCC5, XRN1, YIPF3, ZAP70, ZBP1, ZDHHC19, ZDHHC7, ZFP36L1, ZFYVE27, ZNF185, ZNF213, ZNF329, ZNF410, ZNF438, ZNF516, ZNF600, ZNF684, ZNG1A, ZSWIM7, ZZEF1
